Paper: PMC10827244
Gene lists read by software from the paper's tables and supplementary files (Rummagene). Names were converted to human gene symbols, whatever the organism studied; row order is not kept.

Column: media-1.xlsx-Agreeableness-Gene
Genes (26): LRMDA, DET1, ADAMTS17, ERBIN, POLR2M, C3orf85, MAP1B, ALPK3, GUCA1C, CLEC16A, CIB4, CMSS1, SNX24, PPP3R1, THADA, CACNA2D3, EPHA4, GK5, ASXL3, DOP1A, RASGEF1B, OR13F1, CCSER1, DTNB, ARHGAP24, STAT1

Column: media-1.xlsx-Conscientiousness-Gene
Genes (28): CCDC102B, YES1, NCR3LG1, FHIT, RNASET2, KAZN, CIBAR1, RBMS3, ITGA1, CCDC195, TSPEAR, TLN2, RNF216, PLEKHA7, ZNF462, ERC2, SLC22A25, PLA2G4C, KREMEN1, KCNC2, DGKH, RBM47, NTM, GGCX, COBLL1, FLT1, HMGXB4, PLEKHM3

Column: media-1.xlsx-Extraversion-Gene
Genes (28): PDGFC, FLVCR2, SH3D19, NR2F6, TNFAIP6, FRMD4A, DBNDD1, CDK5RAP2, ADAM22, MS4A14, DRC4, TDRD3, PARD3B, SMCO4, ZNF441, EFEMP1, FHIT, MRC2, CNTN6, LINGO2, OR10A6, SLC44A5, PRKN, BSND, LHX8, GPR158, DLGAP2, PARK7

Column: media-1.xlsx-Openness-Gene; media-1.xlsx-Neuroticism-Gene
Genes (27): PCDHA1, CTNNA2, ROBO1, MEI1, RIN2, CHST8, ENTREP2, EFNA5, NR1H2, CFAP61, ERC2, CROCC2, PTPRB, TCF12, LPGAT1, CATSPERE, MYO16, CTC1, KAZN, SOX5, PAK6, GATA6, MCM10, PLXNA4, TTC22, CAPN5, TGM6

Column: media-5.xlsx-Neuroticism_TWAS-Gene
Genes (114): FAM120AOS, RANGAP1, TTC12, MAPT, L3MBTL2, GNL3, IGSF9B, PEX13, GLT8D1, IL20RB, ZC3H7B, SLC12A5, NDUFS3, F2, SYT13, XRCC6, KAT8, KIF2A, WDR38, GALNT10, ACO2, PTCH1, ZNF507, KANSL1, NEK4, TRIAP1, NSF, RPS6KL1, FAM180B, ANKK1, SFMBT1, DRD2, POLR3H, NR1H3, RAPSN, LRFN5, KCTD10, LRRC37A, CTNND1, WNT3, CSDC2, ZSWIM1, ITIH4, RNASET2, KCNIP4, MAP1LC3B, CHMP3, SERPING1, SUDS3, SPCS1, MMAB, RASSF1, DENND1B, SETD1A, MED24, TMEM106B, NEK9, POC1A, ACYP1, SPINK9, PRSS36, C1QTNF4, SCAI, CNNM2, TMED10, TLR4, EP300, STX1B, BHLHA15, SLC39A13, ARL17A, LRRC37A2, GRN, SPPL2C, MEI1, AREL1, SHOX2, SLC30A9, NCOA6, NTM, PIGU, KCNH3, TKT, DLST, ORAI3, STX4, HSD3B7, RNF40, SNU13, RABGAP1L, PLCL2, PRKCA, ZC2HC1C, ZNF646, PAFAH1B1, SLC25A17, ARHGAP27, LRP4, MAP3K14, PLEKHM1, GPX1, CRHR1, CMTR2, ORC4, CD40, ZDHHC5, FMNL1, TEF, CFAP119, PRR12, YLPM1, PCCB, MTCH2, NT5DC2

Column: media-5.xlsx-Open_TWAS-Gene
Genes (8): BRMS1, MAPK3, CTSF, SLC29A2, PC, TOP6BL, TMEM8B, LRFN4

Column: media-7.xlsx-neuroticism_finemapping-Gene
Genes (48): SETD1A, CNTN2, DPY19L3, SLIT3, GBE1, SLC12A5, MSRA, MED24, R3HDM2, MAP2K5, ATAD2B, LMBRD1, NECAB1, TRMT2A, TSNARE1, MGST1, SOX6, UBXN2A, SLC7A8, PAFAH1B1, FBXL20, EXD2, LMTK1, RAI1, MAPT, AGBL1, DLST, RBFOX1, ZNF837, AREL1, MBD5, H2BC13, SLC17A1, NCK1, BBX, FBXL5, RERE, SLC22A15, SBF2, SHANK1, STAG1, GRM8, MYO1H, ANKS1B, IRF2BPL, VPS41, H2AC14, ADCK1

Column: media-8.xlsx-Neuro_drugs-Gene
Genes (144): UBE3B, GRM5, GNAI2, FAM120A, FBXL19, PCLO, LMTK1, RABGAP1L, TRIM31, SGCZ, EMX2, KDM3A, RPS6KL1, ACO2, VKORC1, ARFGAP2, VWA7, NOL4, DLGAP2, LINGO2, GALNT2, CLP1, SEMA6D, ITGA2B, CADM2, ZMYND10, PAX6, VPS41, SORCS3, BBX, ITIH1, MVK, FOXP2, NEK4, PPP6C, TOB2, RASSF1, MSH5, L3MBTL2, TAOK3, MAP1LC3B, PCCB, TSNARE1, EXD2, CRHR1, CNNM2, NSF, BAIAP2L1, CC2D2A, MEI1, PHF2, NTM, ENAH, H2BC13, NOTCH4, SLC39A13, RANGAP1, BCKDK, CACNA1E, PACSIN3, CELF4, MSRA, ZDHHC5, TMEM115, ARHGAP27, XPO1, LSAMP, UGP2, VRK2, DLST, POU6F2, SATB2, PLEKHM1, TMEM106B, ACVR2A, MDK, TOX3, H2AC16, MMAB, NCAM1, USP34, KCTD10, DMAP1, DCAF5, CLIC1, ANKK1, MYBPC3, SHISA9, PLCL2, FNBP4, GLIS3, TEF, OR5B17, TCF4, DDAH2, LSM2, PRRC2A, CTF1, KIF2A, NT5C2, STIMATE, IGSF9B, CREB3L1, SLC44A4, PROX2, KCNJ3, MAD1L1, FBXO31, MYO1H, YLPM1, ATF6B, CTNND1, AGBL2, KIRREL3, LRP4, SPCS1, CSDC2, CDH2, H3C12, HSD3B7, MBD5, GRM8, PSMC3, GABBR1, TNXB, NUP160, LINGO1, SIM1, H2BC15, SERPING1, TTC12, OLR1, H2AC6, FKBPL, POLR3H, GPSM3, SFMBT1, EIF4G3, STX1B, MED24, ME1, MAGI1, ELAVL2, DCC

Column: media-8.xlsx-MDD_drugs-Gene
Genes (136): ARVCF, SGIP1, ZMYND8, KCNMB2, LRP1B, TRMT61A, SPRY2, RBM5, PDCD11, SDK1, BAG5, CSMD3, BSN, KIF2A, BTBD18, SHISA9, MEGF11, TCTA, NRXN1, H2AC11, AMIGO3, ZNF660, DCC, IHO1, CDH13, PCNP, GRM5, TMEM107, NCOA5, CTNNA2, TRAF3, FLRT1, SORCS3, EYS, VRK2, H3C11, CIRSR, RNF123, CABP1, CTNNA3, CELF4, ZCCHC7, ZDHHC5, SGCD, STAB1, HS6ST3, H2BC15, ARHGAP15, FURIN, ZNF184, TAOK3, ZNF35, H2AC16, TTC12, CCS, B3GLCT, MUSTN1, PCDH9, OR12D3, ATP5MK, H2BC13, ZKSCAN3, XRCC3, TBC1D21, DLST, RBM4B, OR2B2, NICN1, GABRA1, FOXP1, ACVR1B, RAB27B, COA8, EPHB2, SPPL3, ITIH4, INA, TYR, ZFHX3, RBM4, KCNJ13, TMEM106B, BTN3A2, PAX5, PRSS16, LRFN5, FADS2, FADS1, ANKK1, H2AC14, MST1, OTX2, ASTN2, PSORS1C1, LSAMP, PAX6, ZNF502, SERPING1, NEGR1, KLC1, SGCZ, NRDC, IGSF21, RERE, FAM120A, H3C12, PACRG, ESR1, BAZ2B, ZNF423, H4C13, MARK3, ZNF165, GRM8, CTNND1, PCLO, YLPM1, SAMD8, MAML3, LAMB2, USP4, SCAI, NCAM1, TCF4, PCGF6, RBMS1, PHF2, IP6K1, CKB, BTN2A1, PROX2, ITGB6, FOXP2, CAMKV, SFMBT1, MAD1L1

Column: media-10.docx-1-Gene
Genes (6): KANSL1, CRHR1, SPPL2C, MAPT, ARL17A, ARHGAP27
